Paper: PMC4701980
Source: Rummagene, which extracts columns of genes from supplementary tables. Genes are given as human symbols even where the study used another organism, and not in the table's order.

Column: supp_30.1.78_Table_S6.xlsx-mouse-Table_S6_Gene_sets_used_for_Gene_Set_Enrichment_Analyses
Caption: Supplemental Material
Genes (90): ISG15, PLXNC1, MFSD6, TANC1, OAS2, CARD10, RNF213, IFNLR1, XAF1, IGF2R, SAMD9L, TMEM198, PMP22, MYLK, IRF7, TSHR, TSPAN13, LTF, CHPF, CRISPLD2, ZBP1, BCL11B, RASSF10, IFIH1, SAMD4A, NT5C3B, SLCO3A1, GBP6, LY6G5B, EIF2AK2, AGAP1, HSH2D, TTC39B, CXCR2, FPR1, JAG1, HELZ2, RSAD2, SLFN5, DSP, HOXA11, CMPK2, IRF9, SBF2, GJB3, IFIT3, LGR4, DHX58, LRG1, CAMP, RTP4, TESC, LGALS3BP, BMP8A, ATP1B1, OAS3, ZDHHC2, USP18, COL5A3, BCAN, IL1R2, AMOT, TNFSF13B, SLC2A3, C4B, C4A, PLBD1, FOXD4, CDKN2B, IFIT1, FPR2, ISG20, FCGR1A, IRGM, FZD3, UBE2L6, PARP12, OASL, CFB, TGM3, NAAA, MCAM, CDKN2A, LCN2, P2RY13, PROM1, DDX60, RIGI, ADAMDEC1, PARP14

Column: supp_30.1.78_Table_S6.xlsx-mouse-Unnamed_1
Caption: Supplemental Material
Genes (95): BFSP1, FLNB, TRIM66, OAF, FBXL2, PKP3, LAT2, LTBP3, SH3PXD2A, ANKRD13B, SLC38A7, PLXNB2, AKT3, TIAM2, ITGB7, FOLR1, FNBP1L, NSMAF, AHI1, P2RX4, ENDOD1, USH1C, MMP28, EMILIN2, ECM1, PCDH7, PANK1, FADS2, TTYH2, HLCS, CD93, ITGA1, ZNF496, CAPG, RAB19, ST14, TRPM4, GATA2, DTX3, GCNT1, MZF1, CRYAB, LY6K, FOSL1, INPPL1, KCNA3, COLEC12, SPRED3, TTC12, RBM20, TNS4, MFHAS1, MYO1D, GTSF1, ASPA, ITGB3, CDC14B, TACSTD2, CD34, TMEM171, ETV5, PRR5, TMSB10, NIBAN2, LHFPL2, KLHL41, TMEM71, LIPN, HAL, BCL2, SCPEP1, SLC12A4, PARVB, CRIP1, ABCC8, ADORA3, GALNT6, STX3, GPR183, CACNA1D, SLC22A17, ARHGEF10L, PADI2, CCL3, CELF4, TNFSF12, STAB1, APOE, OSBPL5, ACTA2, CAPN2, ARMCX4, NAB2, IL31RA, SPP1

Column: supp_30.1.78_Table_S6.xlsx-mouse-Unnamed_3
Caption: Supplemental Material
Genes (39): CDC42BPA, ZMAT3, LAPTM4B, AGAP1, RYK, SALL3, GLUL, CTSF, STX3, SLC6A8, EFNA2, SERPINE2, CDKL5, TANC2, GPHN, IGF1, ARHGAP29, KDELR3, BMP1, ADGRE1, PORCN, RABGAP1L, ME1, ACOT6, SATB2, PROS1, RHOBTB3, AGRN, MARCKS, ZSWIM5, TANC1, FOXO1, GKAP1, NFIA, DCBLD1, CDKN2A, ZMYND11, FMNL2, RARRES1

Column: supp_30.1.78_Table_S6.xlsx-human-Gene_sets_used_for_analysis_of_data_obtained_from_human_cell_lines
Caption: Supplemental Material
Genes (167): CCDC6, SMS, ETFB, HDAC2, ATAD3A, RAD1, NOP58, TRIM45, GPN3, VKORC1, UTP11, SUCLG2, FIGNL1, SEPHS1, FTSJ1, SLC25A37, TXNRD1, PXMP2, KLHL27, TMX4, MRPL42, CBX5, KRTCAP2, OSTC, ANGPTL4, MRPL39, DDX19A, SLC68A1, NIFK, CKS2, PTGR2, TMED5, MRPL18, CHCHD4, THAP12, PA2G4, HMGN5, POLR3K, PEBP1, EBNA1BP2, NUDT19, MTFP1, LYAR, DGCR6, RRP15, XRCC6, CLNS1A, SERF1A, GSPT1, MRPL51, AGPAT5, DYNLRB1, E2F6, SLC16A1, DTYMK, TIMM17B, CAD, RSBN1, COASY, NUDT3, CACYBP, TRMT2B, POLR2H, BCAS2, EXOSC8, RRP8, ENOPH1, FAM3C, UTP18, ATP5F1B, FARSB, GTF2F2, CDC73, PTPRS, RFC4, NUDT5, SSBP3, CCT7, LAMP3, TTC4, IMP3, KDELR2, MRPL50, ACP6, DKC1, GALNT2, NDUFB2, MRPL41, PTTG1, SNRPA1, MTF2, SFXN1, MRPL45, TRIM37, SKIC8, DCUN1D5, PSME3, NDUFC1, XPOT, COQ9, UBQLN4, MTF1, TMEM186, CCT8, GTF2I, ENY2, ILKAP, WDR36, RPS27L, DRG1, PPAT, NDUFAF4, HSDL2, RWDD4, CDK2AP1, SUCLG1, METAP2, CDC16, CETN2, PDE6D, ETFA, MYB, MRPL35, DTD1, IDH3A, DUT, TYMS, PHKB, SELENOI, PABIR2, HMGB3, OCRL, EIF1AY, ILF2, RBM14, RRS1, SMYD2, STRBP, DPY30, CENPP, PDCD2, MZT2B, SERBP1, ST13, EEF1E1, USP14, AASDHPPT, AKR7A2, DLAT, SLC35A1, HTRA2, PPP1R3E, AMER1, COPRS, NDUFA9, CTPS1, CALU, TIMM8A, EXOSC7, TASP1, MRPL44, GEMIN6, TMEM69, NARS2, MRPS16, PSMG2, ORC2

Column: supp_30.1.78_Table_S6.xlsx-human-Unnamed_1
Caption: Supplemental Material
Genes (118): EEF1A2, CSF2, IFNA1, PF4, PPARG, RACGAP1, IFNA4, IL15, IFNGR1, PLCG2, IFNA16, IFNG, ITGAV, IFNA17, IFNA7, TRAF6, BMP2, IFNA5, TGFB1, INHBA, AKT2, CSF2RB, CSF2RA, NFATC1, INHA, NFKBIA, SOCS1, HMGA1, IFNA14, SPIB, TNFRSF11A, RARA, PIAS3, TLR6, DUSP5, CDKN2D, IL4, PRDM1, CAST, TLR5, CD9, ABL1, IFNW1, IL3, DMTF1, VDR, IFNA21, TNFRSF1A, GAB3, CDC42, TNFSF11, FOS, IFNB1, FASLG, IL6, SPI1, MLLT1, IFNA8, CSF3, SOCS3, BMPR1A, KITLG, IFNA2, ACHE, BCR, STAT1, PAX5, CD81, IRF7, SRF, IL10, IFNA6, KMT2A, CEBPA, TIMP1, ITGB3, CEBPE, TLR1, CSF1R, EGR1, THOC5, MAFB, NKX2-3, TLR2, ID2, IFNA10, IKBKB, MDK, MYB, GATA2, IL1RN, LIF, RGS10, AKT1, C1QC, IFNK, IRF8, CASP8, CUL4A, TLR4, CALCA, LIFR, TNF, APP, IFNE, GFI1, CD40, CSF1, GAB2, MMP9, CLEC11A, STAT6, TAL1, RB1, CD47, DLL1, BCL2, TNFSF10

Column: supp_30.1.78_Table_S6.xlsx-human-Unnamed_2
Caption: Supplemental Material
Genes (467): ALKBH2, UQCRQ, EWSR1, CCND1, IFRD1, NUP50, LAMTOR2, MMAA, ARMC8, GTF3C4, CLNS1A, SAMD10, NDUFS6, COG4, TACC3, RRP1B, CSNK2A1, RHBDD3, MIS12, ATP5F1C, VARS2, LSM2, RANBP1, TRIP13, LDHA, DDX17, PTPA, NFYC, CDK4, BRIX1, KBTBD3, NUDT19, AAAS, MUTYH, ATIC, GDF9, RDH10, TARBP2, PNPLA2, CLPP, DARS2, XPO5, TMEM97, MCM4, NT5C3A, PRMT1, SLC25A39, CNBP, FN1, TCP1, IPO7, DERL2, SCAMP4, PLEKHJ1, TOE1, SACK1E, MRPL50, PRKAB1, KCTD9, EEF1B2, GNPAT, SRSF1, RRM2, PROX2, POLR3B, CKAP2L, RBKS, ADO, ATG9A, ZNHIT1, TRMT2A, NUCLEOLIN, PPAN, RANBP2, G3BP1, PLA2G6, HNRNPR, MLEC, EEF1A1, AASDHPPT, UTP4, PLOD3, SLBP, SLC33A1, PCBP1, RPL3, SLC25A10, AEN, OSGEP, MUS81, PCED1A, FNBP4, VCP, HNRNPA1, TUBB, TAF15, XRN2, AURKA, TRMT10A, GNAS, CAPRIN1, ATL3, PIDD1, PFN1, OXNAD1, MSH4, RPS13, TRIM27, PRPF19, PTBP1, SOD1, AGPAT5, CDNF, CRAT, TMEM201, IP6K1, UBE3D, TCEA1, WEE1, ADSL, SNRPA, TIMM9, MRPS28, EPRS1, STK40, MAT2B, NOLC1, NMD3, PNN, BRD9, CCNI, COX5A, SEH1L, RAD1, PPP4R3A, HOOK2, SESN2, RPS27A, ENO3, TRAPPC4, RPS19, CCT8, SF3B3, ATAD2, CSTF1, NABP2, TM9SF4, RGS14, UBAP2, CHCHD1, ILF3, ADH5, IARS1, MRPL57, GAR1, NTAQ1, GMFB, HDLBP, NDUFA13, SNRPE, MAP3K12, IFT20, DYNC2I2, RPS26, INCENP, BIVM, LRSAM1, DDX39A, YBX1, RPL35A, CANX, JUNB, PIGW, RPL32, ANKZF1, DNAJC27, CDCA7L, THRAP3, SKA3, DBR1, TRNT1, SF3A1, COX8A, ZNF189, RCCD1, UNG, PLIN3, ATG16L1, FASTKD4, ANAPC10, ZBTB37, TNFAIP1, RPS14, HNRNPH1, RPL14, CBX5, SGO2, TOPORS, EEF2, RPL37, NMRAL1, RPS25, HSD17B12, TAF12, EIF5A, SP1, TUBB4B, PPP4R3B, DNAJC8, DDX31, NME2, AHI1, NDUFS1, ABCB8, UBE2I, EIF4A2, UFSP2, INTS5, S100A13, CCT4, RAD50, ARFRP1, MRPL18, DPH3, HNRNPA2B1, RPS24, RLBP1, NDUFAF4, ZBTB44, EXOSC1, CDT1, CCT3, PTGES3, DRC9, PPP1R15B, LSM14A, RNF41, TNPO3, ERH, RPS3, RPLP1, RAB25, CNIH4, VMAC, RNF4, MRPS12, UHRF1, SLC7A6OS, RIMBP3, LRRC40, ATP23, SUZ12, STX12, MAN1B1, MAF1, NACA, KLF16, AURKB, ARV1, RNMT, PPIA, FUBP1, MRPS30, CFI, DDB1, WDR75, CACYBP, POGLUT2, POLH, ANP32B, BCLAF1, HSP90AA1, SLC9A8, HSPD1, GTF2IRD2, RCC1L, TFAP4, DCAF11, TKFC, DCAF13, MRPL17, KIN, NOP58, NPM1, POP7, TRIM8, IPMK, PRDX1, U2SURP, QTRT2, CETN3, OCEL1, USE1, IL25, NUDCD2, ATP5IF1, LEAP2, ZFP41, SNX5, SERBP1, BIRC2, ZNHIT2, KIFC1, LMAN2, EIF3B, CEP95, BRD8, MCM6, ATP5MC2, EIF2S2, SMARCAD1, MRPL49, INTS7, MYO1G, PASK, SLC3A2, PAICS, ALKBH7, TUBA3C, GMPS, CISD1, UBQLN4, ANKRD37, NOP56, NEK8, HELLS, ZGPAT, HSPA9, PPCS, NFKBIL1, AKT1S1, SOS1, ADHFE1, ATP6V1F, TARDBP, DTL, STC2, ADPGK, RPL7, CSDE1, SF3A2, PLK4, COX20, DARS1, RACK1, ZNF444, PRR11, PPID, BABAM2, ZDHHC16, CNOT4, AMH, ATF4, NFE2L1, NUTF2, NABP1, ABCE1, QTGAL, SUPV3L1, RPS11, ZNF148, HSPA4, LUC7L, LNPEP, CFL1, ATAD3A, RPL28, DDX5, HMMR, DDX54, ARRDC5, CBX3, MTHFD1, SUMF1, ALAD, ELK4, DBT, TPRN, RAB34, RPL23A, TMEM185A, MRPL12, ELP1, SLC16A1, KCNK5, EBNA1BP2, NDOR1, ZCCHC7, CHTF8, ZMYND12, AMD1, RTCA, IMP4, RPL18A, RBM39, RAF1, FCHSD2, RCC1, RRS1, JMJD6, PSAT1, SPTBN1, RPLP2, PRMT7, HSPE1, RUMY1, HNRNPM, LAPTM4A, RPS27L, MANF, PDIA4, TRAPPC6B, SARS2, PRPF38B, MCM5, PRKDC, SPHK2, TSSK6, CCDC157, DHX9, KIF20A, ANKRD10, SNRPA1, TBC1D17, BLM, HSP90B1, TOMM20, CCT7, PPP1R7, HAUS4, MMP14, NVL, EIF3A, ATP5F1E, MTHFD1L, PMF1, PSME3, RSL1D1, SLC5A5, DNAJB4, SS18, RPL27A, HSPA14, CENPL, DLST, SLC25A32, PTMA, ZFP36L2, LMLN, NOL11, ATF7, RPS12, HMGA1, XPNPEP3, ST13, MRPL36, ZNF451, RPL23, TIAL1, CENPO, RPL18, VPS16, SLC6A9, PRPF6, B3GNT7, SKA2, ESPL1

Column: supp_30.1.78_Table_S6.xlsx-human-Unnamed_3
Caption: Supplemental Material
Genes (66): IARS1, PAICS, NOLC1, TARBP1, BOP1, TRAP1, AIMP2, SLC20A1, RPIA, RABEPK, FKBP4, GPD1L, SRM, VARS1, MEST, SLC16A1, PYCR1, CAD, EXOSC7, POLR2H, RRP1B, POLD2, NME1, RANBP1, CEBPZ, SLC39A6, PRDX4, HSPE1, FABP5, LRP8, FASN, TFRC, SLC39A14, UCHL3, DCUN1D4, TMEM97, CTSC, SORD, ATP1B3, CTPS1, RRS1, DHODH, FXN, ACSL1, UCK2, MRPL3, ZNF239, VRK1, EBNA1BP2, ABCE1, DDX21, DDX10, NAMPT, AKAP1, PPAT, GART, PEBP1, TBL3, GRSF1, MTHFD1, LDHA, AHCY, GCSH, PUM3, AUH, PRPS2
